Gene lists read by software from the paper's tables and supplementary files (Rummagene). Names were converted to human gene symbols, whatever the organism studied; row order is not kept.

Genes (25): THBS2 C1QB AEBP1 C1QA RNASE1 MOXD1 TMSB4X COL1A1 C1R CDH11 ALCAM PRELP SULF1 BGN FCGR2B COL3A1 LUM SFRP2 ANTXR1 THY1 HLA-DRB1 SFRP4 C1QC FBLN5 C1S
Column: 41467_2017_460_MOESM2_ESM.xlsx-Sheet1-Supplementary_Data_1_Genes_differentially_expressed_between_Gleason_6_and_8_tumor_epithelium_and_surrounding_stroma
Caption: in macrophages, T and B cells, even though these cells were scant (Supplementary Data **1**)  Supplementary Data 1

Genes (24): MOXD1 SFRP4 THY1 C1QA SFRP2 COL3A1 CDH11 SULF1 FBLN5 PRELP AEBP1 THBS2 C1R C1QB BGN LUM ANTXR1 RNASE1 C1QC FCGR2B COL1A1 TMSB4X C1S HLA-DRB1
Column: 41467_2017_Article_460.nxml--Unnamed_1
Caption: comparison. Differences between gene expression in the sT.high-sT.low comparison, however, were more striking with **2**  Genes differentially expressed between stroma adjacent to high-Gleason grade and low-Gleason grade tumors in LCM data and publicly available studies used for validationAEBP1ANTXR1BGNC1QAC1QBC1QCC1RC1SCDH11COL1A1COL3A1FBLN5FCGR2BHLA-DRB1LUMMOXD1PRELPRNASE1SFRP2SFRP4SULF1THBS2THY1TMSB4X

Paper: PMC5583238
